Source: Rummagene, which extracts columns of genes from supplementary tables. Genes are given as human symbols even where the study used another organism, and not in the table's order.

Genes (15): FGF1 RARRES1 CAMK1D ABCC9 CALB1 AREG SLC26A9 ITM2C EREG VEGFA OPN3 WNK1 FZD1 ATP2B2 WNT11
Column: mmc1.docx-2-Gene

Paper: PMC11612657
